Paper: PMC10011429 (part 2 of 2)
Gene lists read by software from the paper's tables and supplementary files (Rummagene). Names were converted to human gene symbols, whatever the organism studied; row order is not kept.

Column: mmc5.xlsx-Sheet1-Geneid
Caption: Multimedia component 5
Genes (1500): AADAC AAMDC AANAT AASDH ABCC1 ABHD11 ABHD17C ABI3BP ABL2 ABLIM1 ABLIM3 ABTB3 ACO2 ACOT9 ACOXL ACP7 ACTB ACTG1 ACTR1A ACTR3 ADAM19 ADAM2 ADAM28 ADAM9 ADAMTS15 ADAMTS8 ADAMTSL1 ADAMTSL5 ADAT2 ADD3 ADGRF5 ADH1B ADH1C ADIPOR1 ADNP ADORA2B ADRA1B ADRA1D AFAP1 AFAP1L1 AHDC1 AHNAK AHNAK2 AIMP2 AK1 AKR1B1 AKR1B10 AKR1C1 AKR1C2 AKR1C3 AKR1C8 AKR1E2 AKT3 ALDH1A3 ALDH1B1 ALDH3A1 ALDH3B1 ALDH7A1 ALKBH8 AMD1 AMOTL1 ANAPC13 ANAPC15 ANGPTL4 ANGPTL5 ANKMY2 ANKRD30A ANKRD30BL ANKRD33B ANKRD9 ANO9 ANXA11 ANXA13 ANXA2 ANXA7 AP1S2 AP2B1 AP3B2 AP5M1 APLP2 AQP5 ARC AREG ARHGAP21 ARHGAP28 ARHGAP32 ARHGEF12 ARHGEF16 ARHGEF28 ARHGEF37 ARHGEF4 ARID2 ARL16 ARL17A ARL2BP ARL3 ARL4A ARMC3 ARMC8 ARRB2 ARRDC3 ARSJ ARV1 ARVCF ASAP2 ASB13 ASCC1 ATAT1 ATF3 ATF4 ATG101 ATL1 ATP12A ATP1B3 ATP2B4 ATP6V0A1 ATP8B3 ATXN1 ATXN7L2 ATXN7L3B AVPI1 B3GALT5 B3GAT1 B3GNT9 B4GALNT2 B4GALNT4 B4GALT5 B9D1 BACH2 BAIAP2 BAMBI BARX2 BATF3 BAZ1A BBS10 BCAP29 BCAS1 BCKDHA BCL11B BCL2L1 BCL2L11 BCL7C BCL9 BCO1 BEST1 BET1L BGLAP BIRC2 BLACAT1 BLOC1S6 BLZF1 BMP2K BMPR1B BMX BNIP3L BOD1 BORCS6 BRCA1 BRF1 BTBD10 BTBD16 BTBD19 BTBD3 BTBD6 BTD BTG1 BTG2 BZW2 C11orf24 C12orf60 C12orf76 C19orf33 C1QL1 C1orf116 C1orf159 C1orf54 C20orf96 C2CD3 C2orf66 C9orf50 CABCOCO1 CACHD1 CACNA1H CACNG7 CALCRL CALD1 CAMK1G CAMK2D CAMSAP3 CAPRIN1 CAPZA2 CARD8 CARMIL2 CASQ2 CAST CATSPERE CATSPERQ CAV1 CAV2 CAVIN1 CBARP CBLB CBR4 CBX2 CBX7 CBY1 CCAR1 CCDC137 CCDC146 CCDC158 CCDC188 CCDC33 CCDC78 CCDC9 CCL17 CCL22 CCL26 CCN1 CCND1 CCNJ CCNL1 CCNYL1 CCR7 CD109 CD151 CD2BP2 CD44 CDC40 CDC42EP3 CDC42EP4 CDC42SE1 CDC45 CDC6 CDCA4 CDH13 CDH4 CDK6 CDKL5 CDKN1A CDKN2A CDKN2B CELSR2 CELSR3 CEMIP CEMIP2 CENPX CEP126 CEP131 CEP170 CEP250 CEP44 CEP63 CES1 CFAP119 CFAP418 CFAP43 CFAP57 CFAP69 CFL1 CHD6 CHKA CHMP6 CHODL CHTF18 CIC CIMIP6 CITED2 CLBA1 CLCF1 CLDN1 CLDN11 CLDN16 CLDN20 CLDND1 CLMN CLPB CMTM6 CMTM7 CMTM8 CNIH1 CNKSR3 CNN2 CNP CNTN1 CNTNAP1 COBLL1 COL17A1 COL21A1 COL9A2 COPS4 COQ2 CORO1C CORO2A CPM CPOX CPSF4L CPT1A CRACR2B CRADD CREG1 CREM CRIM1 CRIP2 CRYBB2 CRYBB3 CSNK1A1 CSNK1E CSNK2A1 CSRNP2 CTBS CTDSP2 CTF1 CTNNA1 CTPS1 CTSB CTSC CTTNBP2NL CUEDC1 CWC15 CX3CL1 CXCL1 CXCL14 CXCL2 CXCL3 CXCL6 CXCL8 CXCR4 CYB5B CYB5R1 CYBC1 CYP1B1 CYP24A1 CYP2A13 CYP2A6 CYP4B1 CYP4X1 CYP4Z1 CYSTM1 CYTH2 DAAM1 DACT3 DAGLB DCBLD2 DCTPP1 DDA1 DDAH1 DDR1 DDX10 DDX3X DDX4 DDX47 DECR2 DEDD2 DENND5A DENR DGCR6L DGLUCY DHFR2 DHRS3 DHX8 DIABLO DIP2C DIRAS2 DIRAS3 DISP3 DKK1 DKKL1 DLGAP1 DLX5 DLX6 DMRT1 DMRT3 DMRTA2 DNA2 DNAH17 DNAH2 DNAJC21 DNAJC9 DNAL4 DNASE2B DNER DNMT3A DOCK4 DPT DRC10 DRD4 DST DTL DUS1L DUSP1 DUSP4 DYNC1LI1 DYNC2H1 DYNLL2 DYNLT4 DYNLT5 DYRK1B E2F3 EBAG9 ECD ECT2 EDN1 EEA1 EEIG1 EFEMP1 EFHB EFHC1 EFNA2 EFNA5 EFNB2 EGFR EHD4 EIF1AX EIF2AK3 EIF2B2 EIF3A EIF4E3 EIF4G2 EIF5B EIF6 ELF2 ELF3 ELOVL5 EMC6 EMP1 EN1 ENAH ENC1 ENDOD1 ENOPH1 EOLA1 EPB41L1 EPB41L4B EPC1 EPC2 EPGN EPHB2 EPS8L2 EREG ERF ERG ERGIC2 ERRFI1 ESRP1 ESRRA ETFB ETFBKMT ETV1 ETV4 ETV6 EVA1C EVI5L EVPL EXOC3L4 EXOC5 EXOC6B EXOSC2 EXOSC5 EZR F11R F2R FAAH FAAP100 FABP1 FABP6 FAHD1 FAM117B FAM131A FAM135A FAM186A FAM194C FAM220A FAM227A FAM234A FAM3C FAM47E FAT1 FAT2 FBP2 FBXL16 FBXL19 FBXO16 FBXO17 FBXO31 FBXO32 FBXO8 FEM1C FER FERRY3 FGD2 FGD5 FGD6 FGL1 FHOD3 FIZ1 FKBP7 FNBP1L FNDC3B FNIP2 FOSL2 FOXA1 FOXF1 FOXN3 FOXO1 FOXP1 FRAT1 FRAT2 FREM1 FRYL FSCN1 FST FSTL3 FTH1 FTSJ1 FUZ FZD4 FZD7 G3BP1 G3BP2 GADD45A GADD45B GADD45G GALNT5 GAP43 GATA6 GATB GATD1 GBA1 GBA2 GBP6 GBX2 GCNT2 GCNT3 GEM GET4 GJA1 GJC1 GLB1L2 GLIPR1 GLT8D2 GNB1 GNB3 GNG12 GNG5 GOLGB1 GPAT3 GPC2 GPR162 GPR37L1 GPSM3 GPX2 GRB10 GRHL2 GRHL3 GRK6 GRM5 GRPEL2 GSG1 GSK3A GSK3B GSN GSTA4 GSTO1 GSTO2 GTF2IRD1 GTF3C3 GTPBP10 GTPBP3 GZMM H1-2 H2AC20 H2AC8 H2BC8 H3C6 H3C7 HABP2 HACL1 HAGH HAGHL HAS3 HBP1 HCFC2 HCN4 HDAC9 HEATR6 HEBP1 HEBP2 HECA HEPH HES1 HES2 HES4 HEY1 HGS HIF1A HIP1R HMBOX1 HMG20B HMGA2 HMGB1 HMGN1 HMOX1 HNRNPC HNRNPDL HNRNPH1 HNRNPH3 HNRNPL HNRNPU HOMER2 HOXB13 HOXB6 HOXB9 HOXD3 HPSE HRAS HRH1 HS6ST1 HSD11B1 HSP90AA1 HSPG2 HTR3A HTRA1 HTRA3 HTRA4 IFFO2 IFI16 IFRD1 IFT27 IGF1R IGFBP4 IGFBP7 IGFL2 IGSF5 IGSF9B IKZF2 IL15 IL18R1 IL1RAP IL20RB IL24 IL33R IL38 ILF2 ILF3 INAVA INF2 ING1 ING4 INPP1 INPP4B INPP5J INSL6 INTS4 INTS7 INTS9 IP6K2 IRF2 IRF2BP2 IRGQ ISL2 ITGA2 ITGB1 ITGB1BP1 ITGB4 ITGB6 ITGB8 ITSN1 IVNS1ABP JADE2 JAG2 JAGN1 JAK3 JARID2 JCAD JMJD8 JUP KALRN KCNC4 KCND3 KCNIP4 KCNJ15 KCNN2 KCTD15 KCTD4 KDELR3 KDM2A KDM7A KDR KIAA0040 KIAA1671 KIF11 KIF1B KIF20B KIF3C KITLG KLF12 KLF17 KLF5 KLF7 KLHDC3 KLHL24 KLHL38 KLHL5 KLHL6 KMT2B KMT2E KRR1 KRT13 KRT16 KRT18 KRT19 KRT222 KRT23 KRT24 KRT32 KRT33B KRT34 KRT6A KRT7 KRT8 KRT80 KRT81 KRT86 KRTAP4-8 KXD1 L3MBTL4 LAD1 LAG3 LAMB1 LAMB3 LAMB4 LAMP1 LAMTOR2 LANCL2 LARS1 LAX1 LCA5 LCTL LEFTY1 LEFTY2 LENG1 LGALS3 LIF LIN7A LLGL1 LMNA LMNB2 LMNTD2 LMOD3 LNPEP LNX1 LPCAT4 LPO LPP LRIG3 LRMDA LRRC27 LRRC45 LRRC56 LRRC72 LRSAM1 LSM11 LTBP2 LTBR LYPLAL1 MACROD2 MAFF MAGI1 MAML1 MAP1B MAP2 MAP3K3 MAP3K9 MAP4K4 MAPK8 MAPKBP1 MARCKS MARCO MARF1 MAST4 MATCAP1 MATN3 MBNL1 MBNL2 MBOAT4 MCC MCCC1 MCF2L2 MCRIP2 MCU ME3 MEA1 MED19 MEF2D MEGF10 MEGF6 MEGF8 MEGF9 MEOX1 MET METRN METTL1 MEX3D MFAP2 MFSD6 MIA3 MICU3 MID1 MIDEAS MIDN MISP MLIP MLKL MLLT11 MLXIPL MMD MMRN1 MNT MORF4L1 MPRIP MRGPRF MRPL12 MRPL21 MRPL34 MRPS23 MS4A10 MS4A14 MS4A4E MS4A6A MS4A6E MSANTD4 MSI2 MSLN MSS51 MTDH MTF2 MTFP1 MTHFD2L MTNR1A MTUS1 MTX1 MUC1 MUC16 MUC20 MUS81 MYBPHL MYEOV MYL11 MYL6 MYLK MYO10 MYO1B MYO5B MYO9A MYOF NAALADL2 NAB1 NAIF1 NASP NAXE NBEAL1 NCBP2 NCEH1 NCLN NCMAP NCOA4 NCOR2 NDST1 NDUFA11 NDUFA2 NDUFAF8 NDUFS5 NDUFS8 NECTIN1 NEDD9 NEK7 NFASC NFE2L2 NFIB NFIX NFX1 NGEF NHLH2 NIF3L1 NKIRAS1 NME7 NOX5 NPC1L1 NPR2 NPR3 NPTXR NR1D2 NR4A1 NR5A2 NRARP NRCAM NREP NRIP1 NRN1L NRP1 NRXN2 NSUN3 NTAQ1 NTMT1 NUAK1 NUAK2 NUBPL NUDT14 NUDT19 NUDT9 NUFIP2 NUP160 NWD1 NXN OFD1 OGFOD3 OGFRL1 OGN ONECUT2 ONECUT3 OOSP1 OSBP2 OSBPL10 OSBPL1A OSBPL9 OTOGL OTUD4 P3H1 P3H3 PACS2 PADI1 PAFAH1B3 PAIP2 PALD1 PALLD PALM PALMD PAMR1 PAPPA2 PAQR6 PAQR8 PARD6B PARM1 PARVA PATL1 PAWR PAX2 PBLD PCBP1 PCBP2 PCCA PCM1 PCSK4 PDE7A PDGFB PDIK1L PDP1 PELI1 PELI2 PER2 PES1 PEX3 PFDN4 PFKFB2 PGAP1 PGBD2 PGD PGF PGM2L1 PHACTR2 PHF14 PHF5A PHIP PHKG2 PHLDA1 PHLDB2 PHOSPHO1 PIDD1 PIF1 PIK3C2A PIK3C2B PIK3CB PIK3IP1 PIN4 PITPNM3 PIWIL3 PJA2 PKD1L1 PKP1 PKP3 PLA2G4C PLAC8 PLAT PLB1 PLCXD2 PLD1 PLEKHA1 PLEKHA2 PLEKHA3 PLEKHG1 PLEKHG6 PLEKHM3 PLK2 PLPP2 PLPP7 PLVAP PLXNB1 PLXND1 PMEPA1 PMVK PNMA2 PNRC1 POLB POLR2L POU2F1 POU6F1 PPEF1 PPFIBP2 PPIF PPIL3 PPM1B PPME1 PPP1R13B PPP1R15A PPP1R1C PPP1R36 PPP1R3F PPP2R2A PPP2R5C PPP2R5E PPP3CA PPP3CB PRDM16 PRDM2 PRICKLE2 PRKACB PRKCG PRKCH PRKD2 PROCR PROK2 PRR14 PRR19 PRR36 PRRC2A PRSS23 PRTFDC1 PSD3 PSMD3 PSMD5 PSORS1C1 PTBP1 PTCH1 PTGES2 PTGIS PTMA PTMS PTPN12 PTPN14 PTPRA PTPRB PTPRR PUM1 PXDC1 PXDN PXMP4 PXT1 RAB11B RAB25 RAB30 RAB32 RAB38 RAB3IL1 RAB40C RAB5A RABIF RAD51AP1 RAI1 RANBP1 RASA2 RASAL2 RBBP4 RBFOX2 RBM39 RBM41 RBMS1 RBMX RC3H2 REC114 REEP6 RFX8 RGCC RGS6 RGS8 RGSL1 RHBDD1 RHBDL1 RHOT2 RHOU RILPL1 RIN2 RIPOR3 RLIM RND3 RNF122 RNF135 RNF144B RNF157 RNF215 RNF217 RNF40 RNF44 ROPN1 RORB RPF1 RPL15 RPS19BP1 RPS26 RPS28 RPS6KA2 RPUSD1 RPUSD4 RSBN1 RSF1 RSPH3 RTN4 RUFY1 RUNX2 RUSC1 RUSC2 SAMD13 SAMD4A SAP30BP SAXO5 SBNO2 SCAF11 SCD SCD5 SCNN1A SDC1 SDCCAG8 SDHD SEC14L2 SEL1L SELENOM SELPLG SEMA3A SEMA4F SEMA5A SEMA6D SENP8 SERPINB13 SETDB1 SFXN2 SGK1 SGTA SH2B1 SH3BGRL2 SH3BP4 SH3GL3 SH3PXD2B SH3RF1 SH3TC1 SHB SHC2 SHF SHROOM3 SIGIRR SIGLEC15 SINHCAF SIPA1L1 SIRAL1 SIRPA SIRPB1 SIRPB2 SIRT1 SIX2 SLC10A4 SLC12A2 SLC16A12 SLC16A13 SLC16A9 SLC22A11 SLC22A23 SLC23A1 SLC25A10 SLC25A20 SLC25A36 SLC25A45 SLC26A4 SLC33A1 SLC35B3 SLC35G2 SLC38A11 SLC38A2 SLC38A6 SLC39A3 SLC3A2 SLC45A1 SLC45A4 SLC7A11 SLC7A14 SLC7A5 SLCO5A1 SLFN14 SLIT3 SLK SMAD1 SMAD3 SMAD6 SMAGP SMARCAD1 SMIM13 SMTN SNAI2 SNAPC1 SNAPC3 SNCA SNX12 SOD2 SORT1 SOSTDC1 SOX13 SOX2 SOX5 SP3 SPARCL1 SPATA1 SPATA12 SPATS2L SPHK1 SPINK8 SPMIP3 SPOCK2 SPRED1 SPRY1 SPTBN5 SPTSSA SRC SRP14 SRSF6 SSH1 SSTR2 ST6GAL1 ST8SIA3 STAG3 STAU2 STEAP1 STEAP2 STEAP3 STK3 STK32C STMN2 STN1 STOM STON2 STOX2 STRA6 STUB1 STX3 STX6 STXBP1 STXBP2 SUFU SVIL SWAP70 SWT1 SYN3 SYNCRIP SYNGR1 SYT2 SYT7 SZRD1 TACC2 TAX1BP3 TBC1D31 TBX15 TBX2 TCEA1 TCF12 TCF4 TCF7L2 TEAD1 TEAD2 TEPSIN TES TESMIN TEX22 TFAP2A TGFA TGFBR2 TGIF1 THAP2 THBS1 THOP1 TIA1 TIAL1 TIAM2 TICAM2 TIMM22 TIMM8B TINAG TINAGL1 TJP2 TKT TLE1 TLN1 TLX3 TM2D2 TM4SF1 TM4SF18 TM4SF20 TMCC2 TMCC3 TMCO6 TMEM119 TMEM121 TMEM145 TMEM156 TMEM160 TMEM171 TMEM184B TMEM200B TMEM207 TMEM208 TMEM212 TMEM221 TMEM229B TMEM237 TMEM41B TMEM67 TMEM79 TMEM9 TMUB2 TNC TNFAIP3 TNFAIP8 TNFRSF21 TNFSF18 TNFSF4 TNIK TNNT2 TNRC18 TNS3 TNS4 TOMM40 TOP1 TOP2A TP53 TP53BP2 TP53I11 TP73 TPCN1 TPCN2 TPM2 TPST1 TRAM2 TRAPPC2 TRIB1 TRIM2 TRIM29 TRIM5 TRIR TRMT2A TRPM5 TSACC TSC22D1 TSHZ2 TSLIG1 TSPAN10 TSPAN13 TSPAN14 TTC13 TTC28 TTC32 TTC6 TTLL6 TTLL7 TUBG2 TUFM TUT7 TXNDC9 TXNRD1 U2AF2 UBE2G1 UBE2T UBTD2 UFD1 UGCG UGT1A6 UNC13A UNC93B1 UPP1 UQCRC1 URAD USO1 USP1 USP12 USP28 USP4 UTRN UXS1 VAV3 VCPKMT VEGFA VEZT VGLL4 VIT VMAC VOPP1 VPS45 VWF WASF1 WBP11 WDFY2 WDR24 WDR33 WDR35 WDR36 WEE1 WFIKKN1 WLS WNT16 WNT2B WRAP53 WSB1 WSCD1 WTAP WWTR1 XPNPEP1 XTBD1 XXYLT1 YEATS2 YLPM1 YOD1 YPEL2 YWHAQ YWHAZ ZBTB16 ZBTB17 ZBTB2 ZBTB20 ZBTB37 ZBTB38 ZBTB7C ZC3H18 ZCCHC14 ZCCHC24 ZCCHC8 ZDHHC2 ZDHHC21 ZDHHC8 ZFAND3 ZFAND5 ZFC3H1 ZFHX3 ZIC2 ZMYND11 ZNF180 ZNF181 ZNF195 ZNF217 ZNF253 ZNF277 ZNF292 ZNF304 ZNF366 ZNF414 ZNF428 ZNF436 ZNF460 ZNF48 ZNF488 ZNF524 ZNF526 ZNF554 ZNF574 ZNF576 ZNF606 ZNF608 ZNF627 ZNF628 ZNF629 ZNF648 ZNF672 ZNF688 ZNF689 ZNF703 ZNF747 ZNF749 ZNF764 ZNF766 ZNF768 ZNF77 ZNF771 ZNF775 ZSCAN2 ZSCAN9 ZSWIM4 ZSWIM6
